Paper: PMC8929478 (part 2 of 2)
Source: Rummagene, which extracts columns of genes from supplementary tables. Genes are given as human symbols even where the study used another organism, and not in the table's order.

Column: szab010_suppl_supplementary_table_s5.xlsx-Cluster5_RGCs-Table_S5_A_full_list_of_highly_and_differentially_expressed_genes_between_the_retinal_ganglion_cell_subclusters
Caption: cell type definition reported by Tran et al.55 revealed 8 RGC subclasses (Fig. 2D, **Supplementary Table S5**)  Click here for additional data file
Genes (1186): NAP1L5, ALCAM, PTMA, ZIC2, TTR, SLIT1, ST8SIA5, RPS15A, SGCB, PFN2, COTL1, FERMT2, NPTXR, SEMA6A, HOXA4, PGRMC1, RAP1GDS1, TUBA1A, FABP5, PTPRZ1, REEP5, QPRT, BTG1, RPS17, RPS2, HMGB1, PPP2R5B, HIP1R, PHGDH, NTM, RPL9, DSTN, MYL6, TP53, ST13, RABGAP1L, MPST, RTN1, WWTR1, FOXG1, ONECUT1, TMOD1, TNNI1, JUND, GPM6B, SIPA1L1, F3, SPTAN1, MGP, SV2A, HOXB5, RPL23A, PPM1K, NOVA1, PREPL, YPEL3, XYLT1, KHDRBS3, CST3, ELAVL4, TMEM59L, MRPL36, CPNE3, CADM1, CDH18, SLITRK4, CDH4, YWHAQ, ARC, RPP25, PCDH19, NIN, SEM1, BTBD17, PNMA2, C11orf87, RAB3B, SLC22A17, BEND6, TNIK, TMX1, MEST, IRX2, COX7C, NOL3, C11orf96, CA9, PKIA, NDFIP1, S100B, CNTN2, NCKAP5, GAS7, BID, RPS6KA5, SNAP25, DNER, RPL13A, SPOCK1, CLTB, WNK3, EEF1E1, ARHGEF12, CCND2, BMERB1, RUNX1T1, LRRTM4, LIMA1, RPS20, ANKRD12, TUBB4A, PCDH7, NDRG4, DYNLRB1, MSMO1, RNASET2, ISCA1, TNC, YWHAB, GNG8, TENM1, SPOCK2, ATP2B4, DTNA, TMEM98, MAP2K6, VMP1, NHS, MT-CO2, SOX4, CKB, RPS19, TSC22D4, HOPX, SOX2, RORB, NINJ1, ASIC1, HOXB8, POU4F2, TNFRSF12A, SLC25A5, ECI2, BHLHE22, DBP, PLAAT3, BOC, NDUFS4, CALY, PCBD1, NME4, GNG5, RPF2, GNG3, CACNA2D1, HOXA6, B4GAT1, ATP6V0B, NR2F1, MCL1, PRKCA, TCEAL7, CDIP1, TMEM196, DACH1, PON2, ASAH1, SSR2, SNCA, RPS5, TMSB4X, BEND4, GALP, SMARCA5, SEZ6L2, FAM181A, TUBB2B, EIF1, GSX2, NBEA, LNP1, INA, LDHB, TUBB2A, IGBP1, PDLIM4, JPH4, ACOT7, FABP7, PPP2R2B, LHX1, PDZRN4, CDH7, A2M, SOCS3, MEF2C, RPL37, LGALS3, PMP2, CAMTA1, ARL4C, RPRM, RPLP2, PTN, ATP1B2, PLAAT4, YWHAZ, METRN, NACA, ETFB, DDX17, TCEAL9, STK17A, MPC2, BEX1, JAM2, GOLM1, CXADR, KIFAP3, DHRS3, LAMP5, HCFC1R1, EIF3L, MDH1, ADGRG1, RPL27, GABRA3, RFX4, ZNF292, CXXC5, GNAO1, OTP, YBX3, KCNB2, SELENOM, PLS3, NME2, PITHD1, CHDH, SLITRK1, RPS3A, FSTL5, MT-CYB, RHOC, RPS27, SCRG1, TAC3, SLC1A1, GAD1, LAP3, RPL21, SLC6A1, NRP2, DCBLD2, EGR1, HSPA1A, BEX4, SLC16A1, TFAP2A, DUSP26, OSBP2, MT-ATP6, BTBD8, MSRA, VASH1, CMBL, ZIC1, HPCA, OLIG2, FJX1, CD63, PCDH17, CXXC4, TOX, RHOB, HNRNPA1, BLCAP, EEF1B2, PMAIP1, PSRC1, EZR, DSCC1, EEF1D, NLRP1, XPR1, VPS41, NME1, NEUROD4, SCD5, PAG1, JAKMIP2, PROX1, MPC1, TSPAN13, SIX3, PHPT1, RPL11, VAX1, HOXB2, PPFIA2, SYP, HOXA3, MEIS1, RPL3, ARHGDIG, CDC42, CITED2, SCG5, ENAH, CCDC88A, RARA, LMO4, HOXC9, PSMB6, C1orf54, FAM162A, SYNPR, NEFM, SOX11, SYT4, ELOVL2, MAB21L1, FGF12, ARX, GNAS, YWHAG, DLL1, MID1, ARPP21, GABRG2, USP46, IGFBP4, VAPA, ARL4D, PKIB, GOLIM4, MOXD1, FARP1, NXPH4, ANXA5, SNCB, CACNA1D, CALR, RPS23, PLP1, THSD7B, ADCYAP1, BTBD3, CAMK2N1, CPNE8, KLHL5, SOX6, RPS29, PCDH11X, SEZ6L, NEUROD1, IER2, POU3F3, EEF2, DUSP4, DLK1, IDI1, RPL41, TCF12, RAB6B, DIRAS3, TMEM215, ROBO3, EIF3E, ZNRF1, TBX3, SEMA5B, ARFGEF3, SOCS2, RICTOR, GPR85, CRABP1, COMMD6, RPL18, IRX1, DCTN1, HMGN2, BEX3, PRDX4, DAPL1, PJA2, RAB4A, PAX6, ID4, OLFM1, B3GAT2, APP, HOXC4, KTN1, LCA5, SHF, TFAP2E, NENF, VAMP2, MIA3, NLRP11, OLFM2, P4HA1, PRDM13, CBLN1, YES1, SRP14, HPCAL1, NPY, ZFP36L1, RIPOR2, RGS2, CYB5D2, SST, DHRS7, GUCY1B1, DLG2, SNCG, CELF4, BMPR1B, ACSL4, RAX, GADD45G, RAB31, CSRP2, RPL39, ARHGAP24, DIPK2A, N4BP2, TOX2, SOX8, NDRG1, LMNA, TIAM2, LMO3, GADD45A, PDGFRA, TFDP2, FAM177A1, PCDH10, RHOBTB3, MAP2, QKI, TMEFF2, GNAI2, ADK, SCN3B, SGCZ, SLC2A1, ZFHX4, RPLP0, S100A13, FGF14, PDIA5, UFC1, GABRB2, NCOA7, FXYD6, SMARCD3, CCDC80, CABP1, TSPO, SRI, H2AZ2, ADGRV1, KCNK12, ACHE, PRADC1, SERINC1, FTH1, S100A11, STC1, MAPRE2, NAP1L3, RPL34, ZNF385A, NALF1, PSMB8, HP1BP3, BZW2, VCAN, RPL30, FAM217B, MOB3B, MLLT3, LRRTM3, GABARAPL2, CREB5, MT-ND4, ARG2, CSPG5, TBCA, ELAVL2, SELENOW, DST, SDF2L1, CNTNAP2, FAU, HOXB9, JUN, DDIT4, UXT, SSB, EVL, NPPC, ATP5MG, SH3BGRL, HERPUD1, COL1A2, PCSK1N, SYNGR3, KCNC1, RASGRF1, ADH5, APOE, MAFB, RIMS3, RPS6, RPS16, RAB3IP, SEC11C, SQLE, GFAP, PDLIM3, VIM, MAP1A, MYT1L, DLX5, COX7B, FKBP1B, ZBTB20, ANTXR1, SSR4, PRNP, GTF3C6, YPEL1, RPLP1, DDAH2, NOP53, CHST1, FAM181B, RPS10, HOXC6, GAP43, TCF4, HOXB7, KIF21A, KLHL35, PARD3, NMNAT3, RGS9, EMP3, NRXN1, RBMS1, PCP4, MSN, IQSEC3, CPLX3, CAMK2B, INSM1, MGARP, CDKN1C, SNTG1, DECR1, ST6GAL2, NOB1, IGFBP5, LSM2, NETO2, DPF1, NFIA, ASCL1, RGMA, DNM1, SSTR2, FZD3, VDAC1, RPL10A, TLE5, CLSTN2, MCUB, NR2F2, SMS, SGMS1, STAT3, NLGN1, PRPH, STMN4, AKAP12, KCNJ4, RPS27L, LIMCH1, PLIN3, ROBO1, COL6A1, CDK6, UCHL1, IFI6, BTG2, SYNE2, CAMLG, GSE1, UQCRB, B2M, SCOC, GSTP1, GPRC5C, PEG10, TLE1, SALL1, TRH, DBI, SFRP1, RPL36AL, LIN7A, POU3F2, FILIP1L, CEMIP2, RPL4, RHOA, MAP7, EIF4A1, RPS8, SORBS2, GJA1, ZNF503, ID1, LGR4, DYNC1I1, ITGB1, TPT1, PRKCB, CLIC1, LAPTM4A, RPL7, RPL37A, TMEM35A, DPYSL2, ACTG1, SMARCC1, MTF2, ANKS1B, CNTN1, CARTPT, MAPK10, MAP3K20, SHISA3, CBLN2, BEST3, IFI16, SERPINE2, ERC1, GRIA1, RBP1, RGS4, JPT1, VSTM2L, PABPC1, ADGRL3, HYCC1, RPL31, THOC7, CAMKV, HAP1, FIGN, FIS1, SPP1, RASL11B, CCNI, TACC3, RPL18A, CCNB1IP1, TTC9B, PTPRR, SC5D, NTS, CACNA1A, APC, NPDC1, FLRT3, ATP1A3, PBX3, HOXC8, PAFAH1B3, HADHB, HMGCS1, ARID5B, RPL24, PLCL1, HLF, COL8A1, HOXB6, CARHSP1, ATP5MC2, ADGRB3, DES, CALM2, RPL36, MAP1LC3B, NUPR1, GRIA2, FXYD7, LUZP2, RPL22L1, PTP4A3, TET2, APOC1, GRIA3, PRR35, SOX9, SKAP2, RGS7BP, LGALS1, HMX1, RPL12, HSPA5, RPS15, TEAD1, SMIM3, PCP4L1, MDFI, RPH3A, SYT6, NRN1, ABHD14A, PDE3A, GRIP1, COPRS, JAG1, AMIGO2, NFIX, ELP4, RPS25, DGKH, BAALC, KCNQ2, CYSTM1, MAPT, ALDOC, CALM1, SLAIN1, MAB21L2, ELMOD1, LRATD1, LRRC4C, RBPJ, CEP126, ATP1B1, NNAT, ZMAT3, ODC1, BTG3, CHGB, HILPDA, CDKN2D, TMEM132A, MTUS1, PAX2, SIX6, DLX6, TRIB2, CNN3, PRELID1, EIF3D, TMEM176A, VGF, KCNA5, MGST1, RACK1, MAF, EDIL3, CDH2, AAMDC, SLIT2, RPL29, PLEKHA5, ZBTB18, ARL4A, NSG2, SERPINI1, KIF26A, PHKB, OSTC, CDH10, RELN, PCBP4, NHLH1, SCRT2, SCGN, PSAP, FRMD4B, JARID2, CRTAC1, ANXA2, RND2, ACYP1, DLX2, PSMA4, SUB1, NEUROD2, SPARCL1, EFR3B, ESD, RND3, LSAMP, NFE2L2, CALD1, CADM2, MAGI1, PTPRM, DCC, DYNLT1, SH3BP4, SARAF, TIMP1, ANK2, DPYSL3, TGIF1, VSNL1, CLU, SERINC5, RPL36A, RPS21, RAB3C, RGS16, DEPP1, RPS12, EMX1, HSP90AA1, BCL11A, PRDX1, PCLO, RD3L, BASP1, KLF13, OLFM3, CHD7, MDK, SAMTOR, VDAC3, CEBPD, JUNB, RPS28, REEP1, RPL28, ACAT2, RCAN2, PLK2, PRSS23, RPS14, NSG1, ST3GAL5, CRIP2, CDKN2C, MAP1B, ZEB2, TSPAN7, GLCE, HADHA, POLR1D, CLMP, NFIB, CHRNA3, SETBP1, SNX10, RPL17, LNX1, FOXP2, LZTS1, FRRS1L, GADD45B, TXNL1, RPN2, MRPS6, KLF10, RGMB, CAMK1, HDDC2, RPL6, FDPS, HOXB3, HSPB1, CPNE2, PPP1R1B, PLAGL1, KIZ, KCNIP4, RPS18, RPL22, TLE4, DIRAS2, AFF3, PLCH1, NAV3, BCL7A, DPF2, MEX3A, ABRACL, PCDH9, MGST3, ID2, TPPP3, FNDC4, LPL, VEGFA, PLPPR1, BEX2, ADARB1, RPS4X, STXBP3, APEX1, HRAS, ZIC4, ATP6V1F, ZNF385D, SLITRK5, CLSPN, RPS3, COXFA4L2, RIC3, COCH, HOXA5, STON2, ETV1, GRM8, TSHZ2, NKAIN4, VSTM2A, GCSH, EIF4A2, TUBA1B, RPS7, LAPTM4B, S100A10, PTH2, STMN2, AP1S2, CD9, PAK3, C1QL2, CASP3, PAICS, SNRPN, TSTD1, DIXDC1, BAZ1A, RPL27A, ATP2B1, LY6H, RPS24, BARHL2, HSPA8, PAX3, PRKACB, ID3, IGFBP2, SMIM29, YWHAH, GBX2, TJP1, MFNG, CITED1, LRRN3, SYT11, SRRM4, HLA-B, EEF1A1, SCG2, RAC3, ROBO2, ZEB1, RPS13, ATF3, MAP1LC3A, IFT25, DMRTA1, ZFHX3, MT-ND5, ZFP36, KLHDC8A, RSL24D1, FAT3, RPL14, CDCA7, TMEM176B, C1QL1, ATF5, HES6, TRIB3, RPS27A, FBLN1, LHX9, FAT4, CCDC85B, AFAP1, CRYBG3, CRIM1, RPL10, TMEM123, RAB3A, EBF3, PFDN5, TIPRL, RALYL, AUTS2, ABLIM1, SPTBN1, SP9, PPP3CA, GPM6A, B3GALT2, SPINK6, DOK5, RNASEH2B, PPIB, KCNC2, GRM5, SMAD9, RPL38, GPD1, PRDM8, HDIP1, CFL2, NRXN2, ZNF804A, IFI27L2, CISD1, APRT, EIF1AY, EFNA5, RPL35, FOS, LITAF, SMIM10L1, RASGEF1B, IER5, ELN, CEBPB, DOK6, TP53I11, CD24, CALB2, EIF3F, NTRK3, CEBPG, CXCR4, CALB1, APLP2, NEFL, KIF5B, PTPRD, B3GLCT, FBXW7, ANXA1, RAB13, EBF1, RGS8, C1QTNF4, ATP6V1G2, RNF7, GABRG1, PGM2L1, POLE4, AKAP1, DLX1, FOXP1, GLUL, ENO1, CFAP36, RPL32, GPR22, COPA, LRP8, WDR11, UBA52, TFAP2B, OCIAD2, PRXL2A, SHTN1, SOX5, ATP6V0E1, EML1, PFN1, INSM2, EIF3K, RPS11, NDUFB1, PTPRN, THY1, NCALD, RPS26, TCF3, TCIM, RBFOX2, RPS9, FIBCD1, MYO10, TCEAL4, DCTN3, BCHE, SGIP1, COXFA4, ATL1, RPL7A, SLC32A1, DYRK2, RBIS, INAFM1, RPL5, RPL15, GPRC5B, SYT1, PIK3R1, SOX21, CHIC2, ACKR3, CHL1, PHLDA1, NCAM1, ESRRG, ARL6IP5, KCTD16, LHFPL6, GRIA4, RFTN2, RPL19, HOMER2, SERP1, RPL23, RARRES2, MT-CO3, SH3BGRL3, PRDX5, MT-CO1, CTTNBP2, CTBP2, EBPL, BTF3, NACC2, GAD2, ZC2HC1A, HOXB4, CCND1, SIX1, ENC1, USP11, NEGR1, IFIT3, PSD3, CDCA7L, ECEL1, SRGAP3, LMO2, RPL8, DTNBP1, TRMT9B, PAX8, CALM3, EIF4E2, TCEAL2, SLC17A6, CD99, RASD1, RBMS3, CDC42EP4, RPL13, WASF2, IDS, GABARAPL1, TMEM14A, SLF1, ZFAND6, SMOC1, RPL26, ABAT, HRK, NRP1, BEX5, SYN1, LHX2, TUSC3, MEIS2, RPL35A, RPSA, NREP, EPHB1

Column: szab010_suppl_supplementary_table_s5.xlsx-Cluster5_RGCs-Unnamed_7
Caption: cell type definition reported by Tran et al.55 revealed 8 RGC subclasses (Fig. 2D, **Supplementary Table S5**)  Click here for additional data file
Genes (1175): TMEFF2, JAKMIP2, NENF, XYLT1, SEMA5B, DCTN1, DDAH2, MPST, CCNI, TRIB3, LRATD1, FXYD7, P4HA1, TMEM59L, RPL22L1, NETO2, CHD7, TFDP2, RPL4, WASF2, DCTN3, LUZP2, PRKACB, DHRS3, RPL41, DIRAS3, DOK5, CITED2, TNFRSF12A, RIMS3, RPS3, KHDRBS3, SEZ6L2, PTP4A3, SMIM10L1, SCD5, C11orf96, RAB3C, RPL39, TP53, CDH10, CAMKV, CYB5D2, NALF1, ELP4, VSTM2A, CEMIP2, NDRG4, SLC6A1, ABLIM1, FOS, GABRB2, NFE2L2, RUNX1T1, SIX3, TRMT9B, ATP6V1F, CELF4, FJX1, LIMA1, CXADR, ACHE, INA, NRP1, EEF1B2, SSTR2, LSAMP, MAP1LC3A, TSC22D4, PCDH17, CRIM1, MT-ATP6, AUTS2, SHF, TFAP2E, DTNBP1, EIF4E2, FXYD6, MCUB, DYNLT1, ZNF804A, ROBO1, KCNA5, SNCG, RGS16, RCAN2, SOCS3, TP53I11, RBP1, SLC25A5, TACC3, FAM181B, RPL34, TMEM14A, PCBP4, ADGRG1, CRYBG3, PPP2R5B, NDFIP1, HADHA, SMIM29, OLFM3, RPRM, EMP3, ZNF292, RPS27, SPTBN1, RAP1GDS1, ST8SIA5, CISD1, SYT4, NKAIN4, MEIS1, ARL4D, RACK1, EIF3E, CFL2, ODC1, BEND4, DLG2, KCNC1, ABRACL, KIZ, INSM1, BTBD17, TCEAL4, NAV3, STMN2, CXCR4, NLRP1, RPL24, CDC42EP4, GNG3, CACNA1A, FOXP2, KCNQ2, PRKCB, FBXW7, CTBP2, ZFAND6, MAP1B, OLFM2, NHLH1, PCP4L1, YPEL3, NOVA1, QPRT, SOX9, FBLN1, LSM2, BTG3, TMEM132A, ELOVL2, DIRAS2, RPL35, RHOC, MAPRE2, ZFHX4, CFAP36, DOK6, INAFM1, DLL1, ID1, PIK3R1, CDH7, GPD1, PCBD1, EEF1D, PBX3, SYP, JAG1, PTPRM, MSRA, EML1, PAX8, HYCC1, FIS1, PRDX1, RELN, OSBP2, RHOBTB3, MT-ND4, GLCE, RFTN2, KCNC2, GBX2, FAM177A1, CALB1, BID, HOMER2, SCRG1, TJP1, ARFGEF3, DES, GPR85, KIFAP3, ZFHX3, EFR3B, KLHL5, TUBB2A, PAICS, DNM1, NFIX, FKBP1B, GAP43, COL6A1, SCGN, RPS20, RPH3A, VEGFA, NSG2, ADGRV1, PDLIM4, SNCB, MT-ND5, IGBP1, LGALS3, A2M, RGS4, TMEM196, ATP6V0E1, CALM2, SHTN1, LIN7A, ARL6IP5, SOCS2, STMN4, PITHD1, RBFOX2, EIF3L, SNRPN, SLC32A1, CITED1, SMS, EVL, DNER, RPS10, PKIB, GADD45G, CALR, RND2, MAGI1, ATP5MG, RPL36, HIP1R, SALL1, PPP2R2B, BEX3, ATF5, GJA1, HPCAL1, TOX, LGALS1, GPR22, RPL21, SCG5, TIMP1, PRKCA, TENM1, ATP6V1G2, MEIS2, PCDH7, WWTR1, ECEL1, NPY, RPS14, RAC3, MGST3, TUBB4A, TNNI1, APEX1, FABP7, TMEM215, UBA52, PFDN5, RPS17, BZW2, GNAO1, ANTXR1, CST3, IRX2, RPS19, CSRP2, KCTD16, POLR1D, RBIS, TET2, RHOB, HOXC8, HMGCS1, LPL, GLUL, GSE1, GADD45B, TMSB4X, CXXC4, CASP3, HDDC2, ATL1, SV2A, RPS27L, PCDH9, SLF1, MID1, MAP3K20, NHS, PHGDH, RAB3B, BTG1, PSMB6, HSPB1, SST, RPL37, HES6, RBMS1, RPL36AL, TEAD1, HADHB, ZEB1, PRSS23, LAPTM4B, ROBO3, DCC, ESD, EIF1, THSD7B, YWHAH, CDC42, RGS8, JPH4, NRXN2, GOLM1, IER5, ARPP21, HOXB6, DUSP4, DDX17, ADGRL3, PAG1, ETV1, PHPT1, F3, KIF26A, RPL18A, RPL10A, CCND1, CDCA7, GABRG2, LIMCH1, CADM1, TCEAL7, FABP5, MAP7, CDKN1C, ST13, HMGN2, RPL7A, LDHB, MPC2, SFRP1, PRDM8, IDI1, LCA5, MYT1L, MDH1, TFAP2A, ACTG1, RPS24, IRX1, PPP1R1B, RPL15, ERC1, ZFP36, YWHAB, IGFBP5, ARHGDIG, GPM6B, HERPUD1, RPL27, RPL29, CD63, SCN3B, TAC3, PJA2, RPL28, SELENOM, ABAT, BEX5, BTBD8, NACA, LHX9, CPNE8, ID2, NMNAT3, RPL32, TLE1, H2AZ2, BEX1, VAPA, GCSH, TSPO, EIF3F, DEPP1, CHRNA3, BEX4, LNX1, DLX1, DCBLD2, CHL1, PLPPR1, GPRC5B, GNG5, NEFM, MPC1, DYNLRB1, DECR1, CD24, LHX1, C1QL1, NOP53, FAU, PPP3CA, RPS28, VAMP2, CTTNBP2, HRK, TMX1, BAZ1A, BHLHE22, ZNRF1, ARID5B, HLF, SHISA3, CYSTM1, HCFC1R1, SSR2, MAPT, GADD45A, CMBL, SELENOW, BOC, RBMS3, APC, ABHD14A, TSPAN7, RPL6, YBX3, RSL24D1, FTH1, MAP1LC3B, MT-CO1, ACYP1, GRM8, RPL7, BCL11A, PTPRN, PAX2, RPL26, FZD3, MAP1A, DPF2, GSX2, BMERB1, RPL31, OLFM1, DIXDC1, JARID2, XPR1, HSPA5, RPL8, BASP1, NTM, CDKN2D, RPS5, DLX2, TUSC3, RPS26, JPT1, COPRS, PGRMC1, TPPP3, S100A11, TCF12, APLP2, SLC2A1, PABPC1, METRN, CLIC1, RND3, GNG8, SMIM3, CCNB1IP1, RASGEF1B, GTF3C6, RASL11B, MFNG, SGCZ, SQLE, CABP1, ACAT2, CALB2, ISCA1, CBLN1, RNASET2, HDIP1, TMEM123, SLIT1, HOXC4, SNX10, LAP3, CDK6, CALD1, TMEM176B, LRRN3, CCDC85B, DPYSL3, AFAP1, RIC3, RPL5, TLE4, IFI27L2, TSPAN13, VDAC1, PHLDA1, TBX3, RPL13A, VSNL1, MSMO1, SYT1, SEMA6A, PARD3, TBCA, DHRS7, RPS4X, ELN, PLAAT3, NREP, YWHAQ, LHX2, GABRA3, CREB5, ID4, DUSP26, SDF2L1, TCEAL9, STC1, PLP1, DGKH, ATP2B4, NSG1, ZNF503, RPL10, COX7C, HOXB9, PFN2, CRABP1, ESRRG, PGM2L1, GRIA2, C1QTNF4, SMARCA5, GAD2, ST3GAL5, RGS7BP, SPARCL1, PTPRZ1, PCLO, LHFPL6, TMEM35A, HRAS, PTH2, ADH5, PRDX5, RPS15, MRPS6, PCDH10, CEBPG, CEBPB, ADARB1, ALCAM, ADCYAP1, CDH4, RPL22, CACNA1D, JUN, RAB31, BTG2, SEC11C, KLF13, SLITRK4, NRN1, PLCH1, MGARP, USP11, GSTP1, TNIK, NR2F2, EIF3D, COPA, MAF, RPL12, TPT1, SPTAN1, MRPL36, MAFB, RPLP2, ROBO2, DIPK2A, HILPDA, RTN1, COCH, USP46, SERINC5, NDUFB1, AAMDC, NUPR1, ZIC1, CDIP1, BLCAP, HSP90AA1, HOXC6, ASAH1, PMAIP1, HOXB8, FAT3, LAMP5, IFI6, JUND, SIX1, BEND6, LNP1, SYT6, SP9, NNAT, LMNA, SLAIN1, POU3F2, RPS16, CXXC5, PLS3, EEF1E1, SKAP2, PPM1K, ARHGEF12, RABGAP1L, SLIT2, SOX8, PRNP, RPS9, HOPX, CCND2, HSPA1A, PAX3, EMX1, RASD1, GPRC5C, GABRG1, EEF1A1, ADK, ACKR3, BTBD3, DLX6, S100B, NPTXR, PTMA, RICTOR, CPNE2, CD99, SPP1, ALDOC, GRIA3, LMO3, HOXA3, FGF12, APRT, CALY, UXT, SRRM4, PDE3A, MGST1, MT-CYB, OTP, SH3BGRL3, PROX1, NXPH4, PCDH11X, NEGR1, NME1, SGIP1, PTPRR, TNC, CKB, HMX1, EEF2, JUNB, CNTN1, SETBP1, CA9, GPM6A, HAP1, CLTB, RAB13, EIF3K, EFNA5, ADGRB3, PPIB, THOC7, BMPR1B, PPFIA2, LY6H, RPLP0, CNTN2, PSMB8, GABARAPL1, HOXB5, MAP2K6, LZTS1, PCP4, VMP1, RORB, HLA-B, B3GALT2, GRM5, TCEAL2, MAB21L1, ARG2, ZNF385D, ANXA1, S100A10, DLK1, LRRTM4, SRP14, PLAGL1, TUBA1B, NLGN1, RPN2, NTRK3, MAP2, CDH18, PAK3, DBP, SERPINE2, RPS11, ITGB1, DPYSL2, YWHAG, QKI, COX7B, RGMA, REEP5, OCIAD2, TRIB2, GRIA1, SOX11, GFAP, IER2, SERP1, PREPL, CHST1, CDH2, B3GAT2, FRRS1L, NDUFS4, PHKB, GRIP1, SOX5, PRR35, EDIL3, COL1A2, N4BP2, FOXG1, MYL6, SOX2, STAT3, TMOD1, RGS9, HSPA8, RPP25, PDIA5, EIF1AY, BEX2, HNRNPA1, ATF3, SYNPR, ZBTB18, CARHSP1, YPEL1, CAMTA1, B3GLCT, CRTAC1, RPF2, CACNA2D1, ATP1A3, RPL35A, BTF3, EBPL, TCF3, C1QL2, CAMK2B, FAM181A, SGCB, ATP1B1, HOXB7, TTC9B, CCDC88A, RPL11, RPS29, FDPS, NOB1, FAT4, BAALC, RPS18, RPL19, PTPRD, OLIG2, KLHDC8A, SLC22A17, MOB3B, LAPTM4A, MGP, NAP1L3, CAMK2N1, AP1S2, RPL17, SNAP25, FAM162A, TCF4, B2M, VPS41, PRDM13, PDZRN4, SMARCC1, HOXB4, NDRG1, STK17A, ACSL4, S100A13, FILIP1L, SYN1, RALYL, RPL38, ZEB2, DLX5, NFIA, SOX6, RNASEH2B, NCAM1, NCKAP5, FGF14, TMEM98, PDGFRA, BARHL2, UFC1, CD9, RPL27A, SH3BGRL, SYNE2, COL8A1, YWHAZ, NPPC, GUCY1B1, COMMD6, CLSTN2, KLF10, STXBP3, EPHB1, RIPOR2, MLLT3, SRI, RPL9, NCALD, UCHL1, PKIA, PLEKHA5, NEUROD2, SPOCK1, SLC1A1, RPSA, SERINC1, RPL36A, MTUS1, NEUROD1, SOX4, EGR1, IFI16, FAM217B, RNF7, PSRC1, ARL4A, CEP126, ARHGAP24, SORBS2, RPS15A, HPCA, MOXD1, ACOT7, PRDX4, PDLIM3, RASGRF1, RPS13, COTL1, IGFBP2, RHOA, MDK, ATP2B1, APOC1, NEUROD4, SMOC1, PNMA2, KLHL35, RPL37A, MYO10, ONECUT1, B4GAT1, MT-CO2, LMO2, ST6GAL2, ENAH, HOXA5, ARL4C, COXFA4, CPLX3, AMIGO2, RGS2, CPNE3, ASIC1, TIPRL, C1orf54, ARX, SCG2, SLITRK5, SH3BP4, TTR, RAB3IP, SPINK6, HOXB2, CAMLG, CDKN2C, ATP5MC2, EBF3, CEBPD, ZBTB20, SNCA, HMGB1, RBPJ, POLE4, SLC17A6, PRPH, MIA3, EIF4A1, CNTNAP2, MDFI, RPS25, CAMK1, TCIM, SSR4, ZMAT3, KTN1, BCHE, PSD3, NTS, VIM, DPF1, PCSK1N, DMRTA1, CLSPN, RPS23, APOE, RD3L, ATP1B2, SCOC, CLMP, CHDH, PLIN3, THY1, RPS12, SRGAP3, HOXA6, SYNGR3, PMP2, ZIC2, PSMA4, APP, NCOA7, DTNA, ECI2, LRRTM3, STON2, UQCRB, RPL23, NBEA, VASH1, PSAP, CARTPT, FSTL5, SMARCD3, CALM3, ANXA2, DYNC1I1, ANXA5, TLE5, EBF1, GABARAPL2, FOXP1, SIX6, SERPINI1, VGF, NR2F1, SSB, CALM1, RPL18, RPL23A, RPL14, INSM2, TIAM2, RAX, CSPG5, SAMTOR, LRRC4C, ELAVL4, MAB21L2, YES1, TXNL1, EIF4A2, PRELID1, COXFA4L2, KIF5B, CBLN2, FIGN, MT-CO3, TSTD1, GNAI2, DACH1, BCL7A, PRADC1, HOXB3, MAPK10, DSTN, NFIB, POU3F3, AFF3, ARC, RGMB, ZNF385A, SLC16A1, NME2, PLAAT4, LMO4, AKAP12, RPS8, RFX4, MEX3A, RPLP1, ZIC4, TUBB2B, FNDC4, RPL13, RPL30, ZFP36L1, PAFAH1B3, ELAVL2, ENC1, NME4, ID3, TMEM176A, RARA, NRP2, ATP6V0B, CLU, CRIP2, RAB4A, VSTM2L, VCAN, HP1BP3, FRMD4B, EZR, FERMT2, DAPL1, CADM2, SARAF, KCNK12, RAB6B, PLK2, SEZ6L, ANKRD12, HOXC9, SIPA1L1, VAX1, GALP, IDS, JAM2, IQSEC3, GOLIM4, KCNIP4, NRXN1, NEFL, KCNB2, ZC2HC1A, FARP1, RPS6KA5, LRP8, PTN, REEP1, MEF2C, KIF21A, RAB3A, TGIF1, IGFBP4, NOL3, PCDH19, POU4F2, RPS21, SNTG1, LGR4, RPL3, MSN, NPDC1, ETFB, SCRT2, GAD1, SPOCK2, SUB1, BEST3, RPS27A, HOXA4, RPS3A, IFIT3, CCDC80, ANKS1B, TRH, DYRK2, SMAD9, DBI, DDIT4, CHGB, RARRES2, GRIA4, LITAF, TOX2, NIN, ELMOD1, RPS6, DST, TFAP2B, ANK2, PEG10, VDAC3, ASCL1, SEM1, MCL1, RPS2, GNAS, SLITRK1, CDCA7L, PLCL1, WNK3, SC5D, GAS7, TUBA1A, RPS7, OSTC, TSHZ2, CHIC2, PFN1, PAX6, PRXL2A, FIBCD1, CNN3, MTF2, NAP1L5, MEST, ENO1, PON2, FLRT3, C11orf87

Column: szab010_suppl_supplementary_table_s4.xlsx-Cluster3_BC-Table_S4_A_full_list_of_highly_and_differentially_expressed_genes_between_the_bipolar_cell_subclusters
Caption: and Cone OFF-BCs besides 2 mixed clusters of bipolar and amacrine cells (Fig. 2C, **Supplementary Table S4**)  Click here for additional data file
Genes (480): FGF12, RAB5C, COX8A, RPL36, JUND, CDH2, TOB1, DDT, CABP5, RAB3IP, MAPRE2, SMIM26, ECEL1, PTPN3, SLC1A7, HMGB2, SCN1B, PTPRT, SAV1, NIF3L1, B3GNT2, SYT4, DDIT3, DGKE, ATM, TUBA1B, HEBP1, RPL11, PDE6H, ANOS1, GALNT13, CD63, GABRR2, NTNG1, COX6A1, CHGB, CLDN5, CRABP2, SPATS2, PLXDC1, PPP2R2B, GABRG2, YBX3, KHDRBS3, CABP2, HMGXB4, ADGRL2, GNG5, MIMS1, NOVA1, DPYSL3, MAP3K13, TTC9B, AIPL1, H1-2, IER2, RPS3A, PDIA6, CPLX3, TMSB4X, HPCA, RASD1, RPS28, TMEM258, RPL5, NME1, PDZRN3, RPS15, MZT2B, CRYBG3, POLR2L, ARL4C, CNTN4, RPS3, FBXO34, C12orf57, RND3, TRNP1, TRPM1, PAX6, TUBA4A, ANK3, SDHA, CLCN3, MDH1, ORMDL1, JPH4, SOX11, ASCL1, CCNG2, MTUS2, THSD7A, NEUROD1, ARL6, KCNAB1, CNOT7, VAMP2, PCP4, SPON2, FRY, ATP6V1F, TMEM196, VSX1, MGST3, RPS5, CADM1, GABRR3, HRK, PPARGC1B, NDUFA2, ZNF462, TTC32, NFIB, MEIS2, EPHX1, TANC2, ACTN1, PIK3R1, RPL29, DUSP1, SLC5A3, PRICKLE1, SOD1, AKAP9, LRRTM4, INAFM1, MLLT11, NRL, SLC4A10, TAGLN3, GRIA2, EEF1A1, VSX2, PRKCA, TOMM7, B3GLCT, SPTBN1, SLC35F1, H2AC25, NUDT4, RPL4, RPS18, NDNF, MRPS6, LIN7A, CPE, RPL37A, GRM6, ENO2, MGLL, APLP1, LARP6, SHTN1, MMP2, DACH2, KCNIP2, ATP5MC1, KCNJ6, MMD, ARID5B, RPL15, DBI, GRM5, TRPM3, TMX1, RPL3, DST, TLE3, BTBD17, RPS14, CA10, EPB41, PCDH9, CFL2, DGUOK, RFLNB, FOS, BTG2, SESN3, IGF1, ACTB, NQO1, ITM2C, RD3L, LSM5, RPS10, SVBP, TULP1, ATP5MC2, PGK1, KCNMA1, PWWP2A, RPL39, COXFA4, BCAT1, MPPED2, ZNF804A, FSTL5, NFIA, GNG3, SERPINI1, OSBPL9, KCNJ2, RPL10A, FAU, UQCR11, NTM, IGFBP5, TBX2, SEMA3A, PCP2, AP3S1, SLC12A2, MSI1, RPS19, MT-CO1, COX4I1, KCNH5, TMEM215, GSG1, HES1, CXXC4, CCDC88A, SNTG1, C14orf132, LMO4, MAP1B, GRIK1, CLMN, CXCL14, FAM89A, DSEL, SLC16A7, RPLP0, EDIL3, CRX, KIF21A, PPP1R14B, COL6A1, ABLIM1, STMN2, FRMD3, PRXL2A, PPP1CC, RPL23A, CADM2, VSTM2B, ZFHX4, ZNF608, CACNA2D3, APC, PGM5, RPL9, HLTF, VIM, CALD1, IRX6, RAB3A, CCNI, RSPO1, UNC79, LRTM1, FOXN3, DRG1, HHATL, LHX4, RPL18, COX17, FXYD7, KLHL35, PCLO, PTPRG, CHM, BSG, S100A6, LHFPL6, GNAO1, NRP2, ARL6IP1, ZFHX3, APLP2, PRDM8, CALM1, SPOCK3, RPS8, RPS21, LRRC53, RPL10, PTH2, CCSER2, ZNF326, TACR3, RGS16, SACS, ASIC4, LIMCH1, C11orf96, DAB1, ENO3, HERPUD1, RGS7, SYBU, RCN1, EGR1, DGKI, FAM171B, NACA, INA, PDC, WNT5A, GADD45G, CCDC13, GNG13, TRIB3, RPL34, TAFA4, ANXA5, RYR2, SQSTM1, CALR, PBX1, FBXW11, COX7A2, STMN1, FEZF2, PPM1B, ZBTB20, KRT222, SH3BGRL3, ST6GALNAC5, KLHL8, DLG2, TIMM17B, NDUFA1, PCP4L1, RPS24, CCDC181, RPSA, PEX2, RPS23, FABP7, RGS8, CCDC136, PPFIA2, SPCS1, NBDY, CDO1, CSRP2, RPS4X, RPL26, RPS2, HSPA5, SERPINF1, CDHR1, RBIS, SAMSN1, CRABP1, CXXC5, ROMO1, ST18, PTPRM, ACSS3, RNF152, RPS27A, CNPY3, RPLP1, SORCS1, CHD9, SORL1, C3orf70, TCF4, SLITRK6, SEM1, TMEM176B, ATP1B1, TBCA, PTPN13, RBP1, JUN, PRELID2, SCARB2, RPL35A, ANKRD33B, BAZ2B, BHLHE22, P2RY1, HHIP, VSTM2A, FAM13C, TMEM176A, GPR37, GADD45A, JUNB, TENT5A, CITED2, CDH20, ZNF385D, PRUNE2, PRKCE, CRYAB, GABRR1, KIF5C, DIRAS2, LDHA, IMPDH1, NETO1, RCVRN, SYNE1, ADCY1, N4BP2, PTPRZ1, RCAN1, RPL7A, PRDM1, RASGEF1B, SSTR2, FAT3, NEBL, DOK6, SLC3A2, ENPP2, NKAIN4, GRID2, NSG1, C12orf75, AMER2, NRXN1, PROX1, ARC, SYNE2, RPS29, EFR3A, PKIB, BCL2L13, ARL4D, DOK5, ERBB4, IRX5, UBE2J1, TPD52, LPGAT1, SNAP25, PKM, CXCR4, INSM1, TSPAN13, SLF1, MANF, PTPRR, CPLX4, SOX4, CNTLN, RICTOR, ZFC3H1, EEF1B2, EIF3L, LGR5, VDAC1, FAM20C, WASF3, DACH1, GUCY1A1, HNRNPA1, TNFRSF12A, SAMD5, PDLIM4, AP1S2, OGFRL1, CABP1, ISL1, ADGRV1, BASP1, PPIC, MRPS30, RPL27A, OCIAD2, PLCD4, FMNL2, BTG1, RASSF8

Column: szab010_suppl_supplementary_table_s4.xlsx-Cluster3_BC-Unnamed_7
Caption: and Cone OFF-BCs besides 2 mixed clusters of bipolar and amacrine cells (Fig. 2C, **Supplementary Table S4**)  Click here for additional data file
Genes (479): CRX, IRX6, RPL11, CDHR1, GADD45A, ASCL1, SHTN1, APLP1, LIMCH1, BTBD17, BSG, RPS15, TLE3, CHM, SLITRK6, SLC4A10, SLF1, RCAN1, ZNF804A, JUND, MPPED2, SNAP25, RPL10, TAGLN3, INA, CD63, KLHL35, NUDT4, DUSP1, NIF3L1, NEBL, FRY, B3GLCT, DACH1, PPM1B, LMO4, SLC1A7, RPS4X, DACH2, ANK3, PTPRT, FAU, COX8A, LGR5, MAPRE2, RNF152, HMGB2, TMEM176A, LARP6, ORMDL1, NACA, DPYSL3, SVBP, CNOT7, ARC, ATP6V1F, SSTR2, SYNE1, ENO3, SPOCK3, STMN2, PDE6H, FAM171B, HPCA, IER2, MZT2B, CCSER2, SLC16A7, SLC12A2, CDO1, NFIA, GNAO1, BTG1, LIN7A, HRK, C3orf70, RPLP1, SACS, CABP5, ECEL1, PPFIA2, GRID2, RPS14, RBP1, NETO1, CLMN, DGUOK, LDHA, TBCA, ZNF608, DGKE, RPL18, C11orf96, PKIB, BAZ2B, SORL1, CXXC5, TAFA4, PCP4, TMEM176B, ZFHX4, RPSA, PGM5, APLP2, KCNJ2, ITM2C, ACTN1, C12orf57, NOVA1, PTPN3, RPL9, SPATS2, SERPINF1, LPGAT1, SAMD5, CPLX4, RD3L, GNG13, PTPN13, RPL37A, CNTN4, PRDM8, RPL29, NME1, MANF, TULP1, CXXC4, FXYD7, PRICKLE1, NSG1, VSX1, CFL2, PKM, FSTL5, CITED2, NFIB, MGST3, SCN1B, N4BP2, EFR3A, CACNA2D3, GABRR3, DDIT3, B3GNT2, STMN1, CA10, SOX11, DOK6, COL6A1, MMP2, FOS, RPL5, HHIP, SPCS1, DBI, HES1, KCNH5, AMER2, NTM, PAX6, AP1S2, PRXL2A, CABP2, RPS24, RPS18, TTC32, TRNP1, UQCR11, DGKI, PLCD4, MRPS6, VSX2, FBXW11, SPTBN1, BHLHE22, GADD45G, RYR2, LSM5, RPLP0, SNTG1, PRDM1, CXCR4, TENT5A, PPP2R2B, NKAIN4, PCLO, COX6A1, NDUFA2, VIM, RPL15, CALD1, CABP1, ARL6, TRPM3, TMEM215, FAM20C, RCVRN, RPL26, FBXO34, RPL27A, P2RY1, OGFRL1, TMSB4X, HLTF, PCP4L1, SESN3, ABLIM1, SAV1, ACSS3, TUBA1B, RASSF8, HNRNPA1, DRG1, TACR3, SORCS1, COXFA4, PPARGC1B, PTPRR, LHFPL6, RPS3A, PBX1, CLCN3, KIF21A, AKAP9, MDH1, UBE2J1, RPS10, ARL6IP1, CSRP2, SCARB2, GRIA2, SLC3A2, VSTM2A, INAFM1, BASP1, RND3, CDH20, MAP1B, NRP2, EIF3L, ANOS1, KLHL8, ARID5B, JUNB, PEX2, CHD9, KCNMA1, KRT222, PTPRG, CCNI, RGS8, JUN, RPS23, CALR, EGR1, ADGRV1, RAB5C, EEF1B2, PLXDC1, SLC5A3, VAMP2, NRL, TPD52, TRPM1, APC, ATM, LRTM1, BCL2L13, RASGEF1B, PDZRN3, RPL35A, CRYAB, PPIC, GRM5, ZNF385D, S100A6, EDIL3, CHGB, NBDY, CALM1, SDHA, ADCY1, FABP7, DSEL, CPLX3, MT-CO1, RPS8, PRKCE, SQSTM1, RSPO1, DAB1, MEIS2, FMNL2, TSPAN13, FAM89A, MIMS1, RPL7A, RPL4, TANC2, GSG1, CXCL14, KCNAB1, RPS28, CDH2, ZBTB20, ISL1, MAP3K13, GUCY1A1, KHDRBS3, RAB3A, ZNF326, SERPINI1, PDC, BCAT1, CNPY3, VDAC1, NDUFA1, IRX5, TRIB3, TMEM196, KCNIP2, WNT5A, RGS7, EPHX1, GRIK1, DDT, SH3BGRL3, CRYBG3, PTH2, WASF3, KCNJ6, ZNF462, UNC79, PPP1R14B, ADGRL2, TMX1, RPS29, MGLL, RPL10A, PCDH9, SOD1, PWWP2A, NRXN1, RPL34, AP3S1, BTG2, ST18, PPP1CC, CPE, DST, RPL39, FGF12, RPL23A, RPS2, H1-2, PIK3R1, RPS21, FAT3, SEM1, LRRC53, MSI1, ARL4D, SEMA3A, SYBU, CADM2, ST6GALNAC5, CCDC136, GRM6, FEZF2, SYNE2, COX17, SLC35F1, RPS27A, GABRG2, RPL3, CNTLN, MTUS2, NTNG1, C14orf132, CRABP1, H2AC25, CCDC13, CCDC181, MMD, GNG5, ANKRD33B, PTPRZ1, MLLT11, ENPP2, CLDN5, ATP5MC1, TMEM258, TCF4, CADM1, SAMSN1, RPL36, ERBB4, PRELID2, PGK1, OSBPL9, EPB41, RPS3, SPON2, POLR2L, MRPS30, DIRAS2, ARL4C, PCP2, TTC9B, IGFBP5, EEF1A1, AIPL1, INSM1, PRUNE2, HERPUD1, GABRR2, ZFHX3, FOXN3, HMGXB4, KIF5C, ATP1B1, RAB3IP, TIMM17B, YBX3, ROMO1, RCN1, TBX2, RICTOR, GABRR1, TOMM7, GALNT13, RGS16, CCDC88A, SOX4, PROX1, PRKCA, FRMD3, DLG2, IMPDH1, VSTM2B, RFLNB, FAM13C, NQO1, GNG3, COX7A2, ASIC4, ENO2, JPH4, DOK5, THSD7A, IGF1, RPS5, NDNF, COX4I1, TUBA4A, RASD1, CRABP2, LRRTM4, SYT4, HHATL, ACTB, LHX4, NEUROD1, HEBP1, C12orf75, RBIS, TNFRSF12A, ATP5MC2, SMIM26, TOB1, PTPRM, PDLIM4, PDIA6, CCNG2, GPR37, ANXA5, RPS19, OCIAD2, HSPA5
